Gene lists read by software from the paper's tables and supplementary files (Rummagene). Names were converted to human gene symbols, whatever the organism studied; row order is not kept.

Genes (965): ABCA1, ABCB4, ABCB5, ABCB8, ABCC1, ABHD17A, ACACB, ACIN1, ACO1, ACOT2, ACSL5, ACSM1, ACSM5, ACTR5, ADAM12, ADAM21, ADAMTS12, ADAMTS19, ADAMTS2, ADAMTS3, ADCY6, ADCY8, ADCYAP1, ADGRA3, ADGRG4, ADGRL2, ADM, ADRA1D, AGAP6, AGBL3, AGO3, AGPAT4, AHNAK, AHNAK2, AIPL1, AK7, AKAP9, AKR1B10, AKR1C2, ALG10, ALG13, ALG3, AMZ1, ANAPC1, ANKLE2, ANKRD18A, ANKRD45, ANKS4B, ANO3, ANOS1, AP1G2, AP3B2, AP3D1, AP4B1, AP4E1, AP4M1, APOA4, APOB, APOBEC3B, APOBR, AREL1, ARFGEF2, ARHGAP17, ARHGAP26, ARHGAP30, ARHGEF4, ARL6IP5, ARMC2, ARMC9, ARMCX2, ARRDC4, ARSA, ASB3, ASL, ATAD3B, ATG4B, ATP1A3, ATP6V0E2, ATP6V1E1, ATP6V1G3, ATP8A2, ATRX, ATXN10, AURKAIP1, AVL9, AVPR2, B3GLCT, BAG3, BAZ2A, BBOF1, BCKDHB, BCL2L10, BCL2L11, BCO2, BCOR, BIRC2, BIRC6, BLTP2, BLTP3B, BMP10, BPTF, BRAF, BRWD3, C1orf94, C22orf31, C7, C8orf76, CACNA1F, CADPS, CALD1, CALHM1, CALM2, CALML5, CAMLG, CAMSAP1, CAND1, CAND2, CANX, CAPN14, CARD11, CARM1, CARMIL1, CARS1, CASP1, CAST, CATSPERD, CATSPERE, CBFA2T2, CCAR2, CCDC14, CCDC144A, CCDC62, CCDC74A, CCER1, CCNI, CCNQ, CCNY, CCR9, CCSER2, CCT3, CD209, CD22, CD276, CD2BP2, CD300LD, CDC25C, CDH1, CDH2, CDH23, CDK11A, CDRT15, CDYL, CEACAM18, CEACAM5, CEMIP, CENPF, CENPV, CEP164, CFAP43, CFAP44, CGN, CHD4, CHD6, CHD9, CHMP7, CHST11, CHST9, CIC, CLCA2, CLDN18, CLEC9A, CNBD1, CNTN3, CNTN6, CNTNAP4, COG3, COG5, COL11A1, COL22A1, COL24A1, COL27A1, COL4A6, COL5A1, COL5A3, COL6A3, COL9A1, COL9A3, COPS5, CPNE3, CPSF3, CREB5, CRELD2, CREM, CRMP1, CSGALNACT2, CSNK2A1, CSNK2A2, CST4, CTDSP2, CTIF, CTSA, CTTNBP2, CUBN, CWC22, CXCL13, CYC1, CYFIP2, CYP21A2, CYP2J2, DACH2, DAGLA, DARS2, DBNL, DCTN1, DDI2, DDR2, DGKB, DGKI, DIAPH2, DIAPH3, DIDO1, DKK4, DLEC1, DLG5, DLGAP2, DMD, DNAAF10, DNAH2, DNAH9, DNAI2, DNAJC13, DNAJC28, DNASE1L1, DOCK10, DOCK3, DOK5, DPY30, DQX1, DRC1, DRG1, DSC3, DSP, DUSP22, DYNC1H1, DZIP1L, EAF1, ECHS1, EDC4, EGLN3, EHD3, EIF2B4, EIF2S2, EIF3A, ELL, ELOA2, EML3, EML5, EML6, ENPP2, ENPP7, EPB41L3, EPG5, EPOR, EPPK1, ERBB4, ERC1, ERI2, ERP27, EXOC6, EYA1, EYS, F8, FAAH2, FAM120C, FAM161B, FAM168B, FAM186A, FAM20A, FAM47B, FANCC, FASN, FAT1, FAT2, FAT4, FBH1, FBL, FBLN2, FBN1, FBN3, FBXO32, FBXO40, FBXW8, FCHSD1, FCN3, FER1L6, FERMT2, FGA, FGD1, FGD5, FGD6, FGF11, FIGNL1, FILIP1, FLACC1, FLCN, FLT1, FLT3, FMN1, FNBP1, FNDC1, FOXD4L5, FOXJ2, FPR2, FRAS1, FSCN2, FYCO1, FYN, GALNT12, GARIN4, GAS7, GBE1, GBGT1, GBP7, GCDH, GDPD5, GEMIN2, GFRA2, GGN, GH1, GH2, GLB1, GLB1L2, GLG1, GLT8D2, GMPS, GNE, GOLM1, GPATCH2, GPD2, GPRC6A, GPT, GRAP2, GRB14, GREB1, GREM2, GRIN3A, GRN, GRTP1, GSK3A, GSTA3, GSTO2, GUCA1B, GZMK, H1-0, H2AZ1, HABP2, HAS2, HDAC9, HEATR1, HEPHL1, HEXD, HIVEP1, HMGB2, HMGCR, HNRNPCL1, HORMAD1, HP1BP3, HPSE, HRG, HRNR, HS3ST4, HSPG2, HTR3D, HTT, HYCC1, HYDIN, IARS2, IDH2, IFI16, IFT172, IGFN1, IGLON5, IGSF10, IGSF11, IGSF22, IHO1, IL17RB, IL20RA, IL5RA, INPP4B, INPP5D, INTS2, INTS4, INVS, IP6K3, IPO7, IPO8, IQCK, IRAG2, IRF2BP2, IRF3, ITGA7, ITGA9, ITGAM, ITGB8, ITIH6, ITSN1, IVL, IVNS1ABP, JCAD, JKAMP, JUP, KCNA10, KCNH8, KCNIP1, KCNQ2, KCTD20, KHDC4, KIAA1549, KIF13B, KIF1A, KIFC2, KIFC3, KIR2DL1, KLF17, KLK2, KMT2C, KMT5B, KNDC1, KNTC1, KREMEN1, KRT10, KRT13, KRT28, KRT34, KRT36, KRT77, KRT79, KRT81, KRTAP9-2, L1CAM, LAMA1, LAMB1, LAS1L, LCP2, LCT, LCTL, LDLRAP1, LEMD2, LEO1, LGALS3BP, LIG3, LILRA1, LIMK1, LIN7A, LIN9, LINGO4, LMO7, LONP2, LOXHD1, LRCH3, LRP1, LRP10, LRP1B, LRP5, LRPPRC, LRRC56, LRRFIP1, LRRFIP2, LRRIQ3, LUZP1, LYPD1, MACROH2A1, MAGEA10, MAMDC2, MAN2A1, MARF1, MARK1, MAST4, MED16, MEGF10, MELTF, METTL6, METTL8, MFN2, MFSD6L, MGAT2, MGAT4B, MICAL1, MICAL2, MIIP, MINDY1, MKI67, MLH1, MLKL, MMP11, MPL, MPV17L, MROH7, MROH8, MRPL32, MSANTD4, MSH5, MST1R, MTM1, MTMR7, MTUS1, MUC12, MUC16, MUC17, MUC2, MUC4, MUC5B, MUC6, MYCL, MYH10, MYH11, MYH6, MYH7B, MYO3A, MYO5B, MYO9B, MYPN, MYSM1, NANOS2, NARS1, NARS2, NAT8, NBEA, NBEAL1, NCAN, NCAPH, NCKAP5, NCOA6, NCOR2, NDUFA11, NDUFA5, NEB, NEK3, NELL1, NEMP1, NEXMIF, NFAT5, NFATC1, NFE2L3, NFKBID, NISCH, NLGN4X, NLRC5, NLRP10, NLRP7, NOL10, NOTUM, NR4A1, NRBF2, NRBP1, NTAQ1, NTM, NUDT1, NUP210L, NUP93, NUTM2G, OAZ3, OBSCN, OCA2, OCRL, ODAD2, OGDH, OGFOD2, OGFR, OPN5, OPRL1, OR1M1, OR1S2, OR2D2, OR2M2, OR2T11, OR2Y1, OR4C6, OR4K5, OR52K1, OR5C1, OR5K4, OR5W2, OR6C1, OR6C70, OR6N1, OR8U1, OR8U3, OS9, OSBPL8, OTOF, OTX1, P3H1, PABPN1L, PACRG, PADI2, PALM3, PAM, PANK2, PAPPA2, PAQR6, PARD3, PARP4, PAXBP1, PBRM1, PBXIP1, PCDH12, PCDH19, PCDHA12, PCDHB5, PCDHB8, PCDHGA12, PCDHGA2, PCDHGA6, PCDHGB2, PCNT, PCOLCE2, PDE4DIP, PDIA6, PDILT, PDLIM1, PDZD2, PDZRN4, PGBD5, PGCKA1, PHB1, PHETA2, PIGQ, PIGR, PIK3C2B, PIK3CA, PIK3R5, PIWIL3, PKD1L2, PKNOX1, PKP4, PLA2G4D, PLCH1, PLCL1, PLD2, PLOD1, PLXNA4, PMPCA, POLG, POLG2, POLR1E, POLR2L, POLR3B, POTEH, PPFIA2, PPFIA4, PPIC, PPID, PPIP5K2, PPP1R12B, PPP1R16A, PPP1R3A, PPP4R1, PRAME, PRDX1, PREB, PREX2, PRKCD, PROS1, PRR5, PRTG, PSG1, PSG11, PSMA7, PSME4, PTCD3, PTH2R, PTOV1, PTPN13, PTPN4, PTPN5, PTPRT, PTX4, PWP2, PXDN, QKI, RAB3A, RAB3GAP1, RABEP1, RAD50, RAI2, RAMP2, RAPGEF1, RAPGEF2, RARS1, RBFOX1, RBM5, RBM6, RECQL, REG3G, REL, RELCH, RELN, RESF1, REV3L, REXO4, RHOA, RIMBP2, RIPK4, ROBO1, ROBO2, ROBO3, ROCK1, ROCK2, RORB, RPL23, RPL3L, RPN2, RRAGD, RREB1, RTL1, S100A3, SACK1G, SACS, SAMD9, SANBR, SARDH, SATL1, SCN3A, SCN9A, SCNN1G, SCYL2, SDR42E1, SEC14L6, SEC16A, SEC24C, SEMA3D, SENP2, SENP6, SENP7, SERPINB7, SETDB1, SFMBT1, SFRP1, SH3PXD2B, SH3TC1, SH3TC2, SI, SIAE, SIGLEC10, SIGLEC11, SIK3, SINHCAF, SIRAL1, SKIC3, SLC12A7, SLC13A4, SLC16A3, SLC17A7, SLC22A13, SLC22A17, SLC23A2, SLC26A3, SLC28A3, SLC29A2, SLC2A11, SLC38A10, SLC4A11, SLC67A2, SLC6A17, SLC8A1, SLC9A9, SLIT3, SLITRK3, SLU7, SMARCA1, SMARCB1, SMC4, SMC5, SMOX, SNCAIP, SNPH, SNTG1, SNX11, SNX22, SORBS1, SORBS3, SORCS3, SORL1, SOWAHC, SPAG17, SPANXN2, SPARCL1, SPATA12, SPATA20, SPATA31A3, SPATA6, SPATA6L, SPATC1, SPCS2, SPDYE1, SPEG, SPINK5, SPOCD1, SPRR2G, SPRR3, SPRY2, SPTA1, SRCAP, SRP54, SSC4D, SSX7, ST14, STAC, STC2, STIP1, STK32A, SUGP2, SUPT16H, SUSD2, SVIL, SYBU, SYN3, SYNE1, SYNE2, SYNGAP1, SYNJ1, SYNJ2, SYNRG, SYT5, TAB1, TAOK3, TAPBP, TAS2R7, TBC1D10C, TBC1D13, TBC1D4, TBL1X, TBXT, TCAF2, TCF20, TCOF1, TDRD6, TEDC1, TEKT3, TENM1, TENM4, TEP1, TESK1, TFDP3, TG, TGFBR1, TGIF2LX, THAP12, THSD7B, TIAM1, TIAM2, TIMP4, TK1, TKFC, TKTL1, TLL2, TLN2, TMBIM1, TMEM134, TMEM45A, TMEM54, TMEM67, TMPRSS11A, TMTC4, TMX2, TNRC6B, TP53, TP53RK, TPR, TPRG1, TPTE2, TRAF5, TRAK1, TRAPPC9, TRIM37, TRIM61, TRIM68, TRMT10B, TRO, TRPM8, TRPV5, TRPV6, TSACC, TSC22D1, TSPAN19, TSSC4, TTC24, TTLL12, TTLL9, TTN, TUBA3C, TUBGCP2, UBAC1, UBE2V2, UBL3, UBR5, UGDH, ULK2, UNC13D, UNC79, UPF2, UPP1, UQCRB, URB1, USH2A, USP14, USP32, USP45, USP53, USP6, VAV1, VCL, VIL1, VPS13B, VPS13D, VPS33B, VRTN, VSIG4, VWDE, WDHD1, WDR27, WDR83, WFS1, XKR4, XPA, XPC, XRRA1, ZAP70, ZBED11, ZBTB12, ZBTB3, ZC2HC1C, ZC3H14, ZDHHC14, ZDHHC20, ZFAT, ZFHX4, ZFP30, ZFP41, ZHX1, ZHX3, ZIC3, ZMYND8, ZNF224, ZNF267, ZNF280B, ZNF443, ZNF574, ZNF582, ZNF598, ZNF608, ZNF678, ZNF689, ZNF7, ZNF70, ZNF707, ZNF780B, ZNF841, ZNF879, ZSCAN2, ZSCAN5C, ZSWIM1, ZW10
Column: oncotarget-07-8055-s002.xls-Table_S1-Unnamed_12
Caption: primary tumors, and malignant ascites from eight GC patients. Mutations identified are listed in **Supplementary Table 1**

Paper: PMC4884975
